Paper: PMC2664953
Gene lists read by software from the paper's tables and supplementary files (Rummagene). Names were converted to human gene symbols, whatever the organism studied; row order is not kept.

Column: gm20.nxml--Coronary_heart_disease
Caption: studies, it was mainly contributed by different genetic variants in the two studies (Table **3**)  Effect estimates of 18 established susceptibility variants on type 2 diabetes risk in two studiesGeneTCF7L2KCNJ11CDKN2A/2BPPARGADAM30/NOTCH2IGF2BP2FTOCDKAL1SLC30A8TSPAN8/LGR5CDC123WFS1TCF2ADAMTS9HHEX-IDETHADAJAZF1
Genes (6): AGT, AGTR1, ADD1, ACE, GNB3, CYP11B2

Column: gm20.nxml--Unnamed_5
Genes (6): TRIB1, APOE, APOA5, TBL2, GCKR, GALNT2

Column: gm20.nxml--Unnamed_0
Genes (13): KCNJ11, HNF1B, JAZF1, PPARG, FTO, WFS1, TCF7L2, CDC123, CDKAL1, SLC30A8, IGF2BP2, ADAMTS9, THADA
